Paper: PMC13673756
Source: Rummagene, which extracts columns of genes from supplementary tables. Genes are given as human symbols even where the study used another organism, and not in the table's order.

Column: 12876_2026_5132_MOESM1_ESM.docx-0-Gene
Genes (5): PKD1L1, ACOX2, CFTR, ABCB11, ATP8B1
